Paper: PMC6974923
Source: Rummagene, which extracts columns of genes from supplementary tables. Genes are given as human symbols even where the study used another organism, and not in the table's order.

Column: Table_4.docx-0-Interventions_1
Caption: 1.64, and cisplatin (log OR: 1.68; 95% CI: 0.86, 2.50) at low reliability levels (**Supplementary Table 4**)  The ORR results of the chemotherapy strategies according to their relative effect and reliable quality  Click here for additional data file
Genes (9): GCA, PC, CP, GC, DCX, FAP, GCG, CISH, PGC

Column: fphar-10-01507.nxml--Abbr
Caption: Miller et al., 2016; Bellmunt et al., 2017; Cao et al., 2018 (Figure 1, **Table 1**)  Characteristics of the included studiesGCGCAGCGLCGCSMVACPGCGPDCFAPMCAVIGFCCA
Genes (7): FAP, GCA, FBN2, GC, PGC, GCG, DCX
